Source: Rummagene, which extracts columns of genes from supplementary tables. Genes are given as human symbols even where the study used another organism, and not in the table's order.

Genes (6): CYP8B1, DHRS9, FMO3, MTF2, SOD1, UGT2B7
Column: v1.xml-Table_2-Target_gene

Paper: PMC3394851
